Paper: PMC4118819
Gene lists read by software from the paper's tables and supplementary files (Rummagene). Names were converted to human gene symbols, whatever the organism studied; row order is not kept.

Column: v1.xml-Table_2-Unnamed_1
Genes (6): SOD2 GCLC GLRX MTRR BHMT MTHFS

Column: v1.xml-Table_3-Unnamed_1
Genes (5): BHMT2 MGMT NOS2 BHMT RFC1
